Paper: PMC12850549
Gene lists read by software from the paper's tables and supplementary files (Rummagene). Names were converted to human gene symbols, whatever the organism studied; row order is not kept.

Column: OBY-34-499-s001.xlsx-Variant_details-Gene
Genes (20): ADCY3, ALMS1, ARNT2, BDNF, CEP19, KSR2, LEP, LEPR, MAGEL2, MC3R, MC4R, MRAP2, MYT1L, NCOA1, NTRK2, PCSK1, POMC, SH2B1, SIM1, TUB

Column: OBY-34-499-s001.xlsx-Transcript_used-Gene
Genes (19): ADCY3, ALMS1, ARNT2, BDNF, CEP19, KSR2, LEP, LEPR, MAGEL2, MC3R, MC4R, MRAP2, MYT1L, NCOA1, NTRK2, PCSK1, POMC, SH2B1, SIM1
